Paper: PMC4222345
Source: Rummagene, which extracts columns of genes from supplementary tables. Genes are given as human symbols even where the study used another organism, and not in the table's order.

Column: vrt-4-2013-001.nxml--DC_function_affected_by_the_polymorphism
Caption: T cells, migration to lymph nodes, and cross talk with NK cells (summarized in **Table 2**)  Impact of host genetic variations on DC functions during HIV-1 and HCV infectionEarly recognition of viral signatures and induction of innate and adaptive immune responsesTLR3TLR7TLR8IRF1IRF7HIVTLR4TLR9Presentation of viral peptides to T cells as well as crosstalk with NK cellsBinding to viral envelope, interaction with naïve T cells and migration
Genes (7): TLR9 TLR8 IRF7 TLR3 TLR4 IRF1 TLR7
